Paper: PMC9606375
Gene lists read by software from the paper's tables and supplementary files (Rummagene). Names were converted to human gene symbols, whatever the organism studied; row order is not kept.

Column: 41467_2022_Article_33767.nxml--Gene_symbol
Caption: have uncovered significant and reproducible associations of multiple TNFAIP3 variants, encoding the ubiquitin-editing enzyme A**2**  Gene expression in never-cultured skin fibroblasts11 (Gardet et al., Sci. Rep. 2019, GSE TBD)TNFAIP3TNCCOL1A1COL1A2COL15A1COL5A2COL4A1
Genes (7): TNC, COL15A1, COL5A2, TNFAIP3, COL4A1, COL1A1, COL1A2
